Gene lists read by software from the paper's tables and supplementary files (Rummagene). Names were converted to human gene symbols, whatever the organism studied; row order is not kept.

Genes (8): ACE2 CCL2 GAPDH HMOX1 IL10 IL6 PTGS2 TMPRSS2
Column: pharmaceutics-14-02845.nxml--Gene
Caption: master mix (Life Technology, Milan, Italy). The list of primer sequences is shown in **Table 1**  Primer sequences used to assess gene expression in human cellsIL-6IL-10COX-2HO-1TNF-αMCP-1ACE2TMPRSS2GAPDH

Paper: PMC9788116
